Source: Rummagene, which extracts columns of genes from supplementary tables. Genes are given as human symbols even where the study used another organism, and not in the table's order.

Genes (6): ERBB2, ERBB4, FSHB, KRR1, RAD50, TRPS1
Column: ncomms9464.nxml--Gene
Caption: gene FSHR12. However, that signal is only weakly associated with PCOS in our data (**Table 2**)  PCOS associations in white Europeans for PCOS variants previously reported in Han ChineseYAP1RAB5B/SUOXTHADATOX3FSHRHMGA2INSRLHCGRSUMO1P1DENND1AC9orf3

Genes (9): AOPEP, DENND1A, FSHR, HMGA2, INSR, LHCGR, THADA, TOX3, YAP1
Column: ncomms9464.nxml--Genes

Paper: PMC4598835
